Paper: PMC7415576
Gene lists read by software from the paper's tables and supplementary files (Rummagene). Names were converted to human gene symbols, whatever the organism studied; row order is not kept.

Column: NIHMS1589973-supplement-1589973_Sup_Tab_1-4.xlsx-Supplementary_Table_3-Gene
Genes (2172): A2M, A2ML1, AADACL3, AASS, ABCA2, ABCA3, ABCA7, ABCD1, ABCG1, ABCG2, ABR, ACADS, ACAP1, ACBD4, ACE, ACER2, ACHE, ACKR3, ACOT11, ACOXL, ACP2, ACSBG1, ACSM3, ACTA1, ACTA2, ACTN3, ADA, ADA2, ADAM19, ADAM33, ADAM8, ADAMTS1, ADAMTS13, ADAMTS14, ADAMTS15, ADAMTS17, ADAMTS2, ADAMTS20, ADAMTS4, ADAMTS8, ADAMTS9, ADAMTSL4, ADARB1, ADARB2, ADAT2, ADCK2, ADCY1, ADCY2, ADCY3, ADCY5, ADCY9, ADCYAP1R1, ADGRB1, ADGRB2, ADGRG1, ADGRG5, ADGRL3, ADHFE1, ADI1, ADM2, ADORA1, ADRA2A, ADRA2B, ADSS1, AFAP1L1, AFAP1L2, AFF3, AGPAT2, AHDC1, AHNAK2, AIG1, AJAP1, AK7, AKAP7, ALDH1L2, ALDH3A2, ALPK2, ALS2CL, AMIGO2, AMOT, AMOTL1, AMOTL2, ANGPT2, ANGPTL2, ANK1, ANK3, ANKDD1A, ANKRD1, ANKRD13B, ANKRD24, ANKRD34B, ANKS1B, ANKZF1, ANO1, ANO9, ANP32B, ANTXR2, ANXA1, ANXA3, ANXA4, AP1M1, AP1M2, AP1S2, AP5B1, AP5S1, APBA1, APBA2, APCDD1, APLN, APLNR, APLP1, APOA1, APOB, APOBEC3B, APOBEC3C, APOBEC3D, APOBEC3F, APOL2, APOLD1, AQR, ARFGEF3, ARHGAP21, ARHGAP24, ARHGAP27, ARHGAP28, ARHGAP29, ARHGAP4, ARHGAP40, ARHGAP44, ARHGAP45, ARHGAP6, ARHGAP8, ARHGDIA, ARHGEF10L, ARHGEF19, ARHGEF4, ARID5B, ARL13B, ARL4C, ARL8B, ARLN, ARRB1, ARRDC4, ARSG, ARSL, ARTN, ASPHD1, ASS1, ASTN1, ASTN2, ASXL1, ASXL3, ATCAY, ATF5, ATG16L2, ATOSA, ATOSB, ATP11A, ATP12A, ATP1A2, ATP1B2, ATP2A1, ATP2A3, ATP2B1, ATP6V0D1, ATP6V1E2, ATP8A2, ATP8B3, AURKC, AXIN2, B2M, B3GALNT1, B3GLCT, B3GNT9, BACE1, BACE2, BAG3, BAHD1, BAIAP2L2, BAMBI, BAZ1A, BBC3, BBS9, BCAM, BCAN, BCAR3, BCAT2, BCHE, BCL11B, BCL6, BCL6B, BCL7C, BDKRB2, BDNF, BEGAIN, BEND4, BGN, BHLHE40, BHLHE41, BICDL2, BMF, BMI1, BMP2, BMP4, BMP5, BMPER, BMPR1B, BNC2, BNIP3, BOC, BOK, BORCS6, BRINP1, BRME1, BRMS1, BRSK2, BSPRY, BTBD17, BTBD8, BTN2A2, BTN3A1, BUB1B, C11orf87, C16orf89, C17orf107, C19orf25, C1QL1, C1R, C1orf115, C1orf116, C1orf21, C1orf210, C1orf94, C2CD2, C2CD2L, C2CD4C, C5, C5orf63, C6orf132, C6orf141, CA11, CA2, CABP1, CACHD1, CACNA1A, CACNA1B, CACNA1C, CACNA1F, CACNA1G, CACNA1H, CACNA1I, CACNB4, CADM1, CADM2, CADPS2, CALB1, CALB2, CALCR, CALD1, CALML4, CALN1, CAMK1, CAMK1D, CAMK2D, CAMKK1, CAMLG, CANT1, CAP2, CAPN13, CARF, CARMIL1, CARMIL2, CARMIL3, CASKIN1, CASTOR1, CASZ1, CAV1, CBARP, CBFB, CBLC, CBX7, CCBE1, CCDC106, CCDC152, CCDC160, CCDC167, CCDC180, CCDC3, CCDC80, CCDC88B, CCDC92, CCKBR, CCL2, CCM2L, CCND1, CCR7, CD109, CD177, CD248, CD82, CDA, CDC42EP1, CDC50B, CDCP1, CDH1, CDH10, CDH11, CDH13, CDH2, CDH23, CDH6, CDH7, CDHR1, CDK18, CDK6, CDKN1C, CDO1, CDS1, CDX1, CDX2, CEBPB, CELF5, CELSR1, CEMIP2, CEP152, CEP55, CER1, CERCAM, CES3, CFAP44, CFAP92, CFAP96, CGNL1, CHAC1, CHCHD2, CHD3, CHD5, CHDH, CHGA, CHMP1A, CHMP2A, CHODL, CHP2, CHRD, CHRDL1, CHRNA4, CHRNA7, CHRNB1, CHRNB2, CHST14, CHST2, CHST4, CHST8, CILP2, CITED2, CKMT1A, CKMT1B, CLDN1, CLDN10, CLDN3, CLDN7, CLIP1, CLIP2, CLMN, CLP1, CLSTN2, CLVS2, CMKLR1, CMTM3, CMTM4, CMYA5, CNKSR3, CNMD, CNNM1, CNNM2, CNR1, CNTFR, CNTLN, CNTN1, CNTN2, CNTNAP1, CNTNAP2, CNTNAP3B, COBL, COL11A2, COL12A1, COL13A1, COL16A1, COL20A1, COL21A1, COL23A1, COL2A1, COL3A1, COL4A1, COL4A4, COL4A6, COL5A1, COL5A2, COL6A3, COL7A1, COL8A1, COL8A2, COL9A2, COL9A3, COLEC12, COLGALT2, COX6B2, CPE, CPEB2, CPNE2, CPNE7, CPNE9, CPXM1, CPXM2, CPZ, CR2, CRABP1, CRABP2, CRACR2B, CREB3L1, CREM, CRIP2, CRIP3, CRISPLD2, CRLF1, CRTC3, CRYBG2, CRYM, CSGALNACT2, CSMD1, CSMD2, CST1, CST2, CST4, CTCFL, CTHRC1, CTNNA2, CTNNA3, CTNS, CTSF, CTSK, CUEDC1, CUX2, CUZD1, CXCL5, CXCR4, CXXC4, CYB5A, CYBA, CYP1B1, CYP26A1, CYP2R1, CYP46A1, CYP51A1, DAB1, DAB2, DACH1, DACT1, DBP, DCHS1, DCHS2, DCLK1, DDA1, DDB2, DDIT4, DDR2, DDX60, DDX60L, DENND1A, DENND1C, DENND3, DES, DGAT2, DGKK, DGKQ, DHCR24, DHCR7, DHRS12, DHRS3, DHTKD1, DIABLO, DIPK2A, DIRAS1, DISP1, DKK1, DLC1, DLEC1, DLG2, DLGAP1, DLL1, DLL3, DMD, DMKN, DNAH11, DNAJA1, DNAJB11, DNAJC15, DNAJC17, DNASE1L1, DNER, DNM3, DNMT3A, DNMT3B, DOC2A, DOCK11, DOCK2, DOCK3, DOCK8, DOCK9, DOK5, DPEP3, DPH6, DPP4, DPP6, DPP7, DPYSL3, DPYSL4, DPYSL5, DRAXIN, DRD4, DRP2, DSC3, DSEL, DTWD2, DTX1, DTX3L, DUOX1, DUSP10, DUSP16, DUSP2, DUSP23, DUSP4, DUSP5, DUSP6, DUSP8, DUT, DYNC2I1, DYRK3, ECEL1, ECHDC2, ECHDC3, ECM1, EDIL3, EDN1, EEF1A2, EEF2K, EEIG2, EFEMP2, EFHD1, EFNA2, EFNB1, EFNB2, EGFL7, EGFLAM, EGLN3, EGR1, EGR2, EGR3, EHD2, EHD4, EIF2AK4, ELAVL2, ELAVL3, ELFN1, ELFN2, ELN, ELOVL7, EMC10, EMILIN1, EML2, EMP2, ENC1, ENO2, ENPEP, ENPP2, ENPP5, ENTPD1, ENTPD2, ENTPD7, ENTREP1, ENTREP2, EOGT, EOMES, EPB41L3, EPB41L4B, EPCAM, EPHA2, EPHA4, EPHA7, EPHA8, EPHB3, EPHB6, EPHX1, EPOP, EPPK1, EPS8L1, EPS8L2, ERC2, ERVH48-1, ESPN, ESRP1, ESYT2, ESYT3, EVA1B, EVI5L, EVPL, EVX1, EXD3, EXOC6, EXOC7, EXPH5, EYA1, EZH2, FAABTP, FAAH2, FABP7, FADS2, FAM107A, FAM110B, FAM110C, FAM124A, FAM131B, FAM149A, FAM153A, FAM162A, FAM167A, FAM174B, FAM184A, FAM20A, FAM20C, FAM221A, FAM222A, FAM47E-STBD1, FAM89A, FAM89B, FAN1, FAT4, FAXDC2, FBLN1, FBN2, FBXL13, FBXL16, FBXO2, FBXO27, FBXO36, FBXO41, FER1L5, FEZ1, FGD4, FGD5, FGF10, FGF11, FGF17, FGF18, FGF19, FGF2, FGF4, FGF8, FGGY, FHIP1A, FIBCD1, FIGNL1, FILIP1, FILIP1L, FKBP9, FLNC, FLRT3, FLT1, FLT4, FMNL1, FMNL3, FN1, FN3K, FNDC10, FOS, FOSL1, FOXA2, FOXB1, FOXD3, FOXL2NB, FOXO1, FOXO6, FOXRED2, FRA10AC1, FRAS1, FREM1, FRMD5, FRMPD4, FRY, FRZB, FSBP, FSCN1, FST, FUT1, FUT9, FXYD7, FYCO1, FYTTD1, FZD1, FZD10, FZD2, FZD4, GAA, GABRA5, GABRB2, GABRB3, GABRE, GABRQ, GAD1, GADD45B, GAL3ST4, GALK2, GALNT10, GALNT12, GALNT14, GALNT18, GAMT, GANC, GARIN1B, GARNL3, GAS1, GAS2L1, GAS6, GASK1A, GASK1B, GATA3, GATA4, GATA6, GATM, GBA1, GBX2, GCHFR, GCLM, GDA, GDAP1L1, GDF1, GDF3, GDNF, GDPD2, GGH, GJA4, GJA5, GLB1L, GLB1L3, GLCCI1, GLIPR1, GLIPR1L1, GLIPR2, GLP1R, GLS2, GLYATL1, GMDS, GNA14, GNAO1, GNB1L, GNB3, GNB5, GNE, GNG4, GNG7, GNPTAB, GOLGA8B, GOLM2, GON7, GPATCH11, GPATCH4, GPR137B, GPR153, GPR160, GPR176, GPR37, GPR39, GPR83, GPRIN2, GPRIN3, GPSM1, GRAMD2B, GRAMD4, GREB1L, GREM1, GRHL2, GRHL3, GRIA1, GRIA4, GRID2IP, GRIN2A, GRIN2D, GRIP2, GRK3, GRPR, GRTP1, GSC, GSDMD, GSE1, GSTO1, GULP1, GYPC, H1-1, H1-3, H2AX, H3C1, H3C11, H4C1, H4C6, HACD2, HAGHL, HAND1, HAPLN1, HAPLN3, HAS2, HAS3, HBEGF, HCN1, HCN2, HCN4, HEBP1, HEBP2, HECTD2, HECW1, HECW2, HEG1, HELZ2, HERC2, HERPUD1, HES1, HES3, HEY1, HGSNAT, HHIP, HHIPL2, HHLA1, HID1, HIGD1A, HIP1R, HIVEP2, HK2, HLA-DOA, HMCN2, HMGA2, HMGCL, HMGCR, HMGCS1, HMGN4, HNF1B, HNMT, HNRNPU, HOXA1, HOXA2, HOXA3, HOXB1, HOXB2, HOXB3, HOXB9, HPDL, HPGD, HPN, HRH2, HRH3, HRK, HS3ST1, HS3ST5, HSD11B2, HSD17B14, HSD17B7, HSPA12B, HSPA5, HSPA8, HTR1D, HTR2C, HTRA1, HYDIN, ICA1, ICAM5, ID1, ID2, ID3, ID4, IDH1, IDI1, IDO1, IER3, IER5L, IFI16, IFITM3, IGDCC3, IGF2BP3, IGFBP2, IGFBP5, IGFBP7, IGSF10, IGSF21, IL10RB, IL13RA1, IL17RB, IL17RD, IL1RAPL1, IL27RA, IL6ST, ILDR2, IMMP2L, INAFM2, INHBA, INHBE, INKA2, INPP5A, INPPL1, INSIG1, INSIG2, INSR, IQSEC2, IRAK4, IRF2, IRF6, IRX1, IRX3, ISG15, ISLR, ISOC2, ITGA11, ITGA2, ITGA2B, ITGA5, ITGA8, ITGA9, ITGB4, ITGB5, ITIH5, ITM2A, ITPK1, ITPR2, ITPR3, ITPRID1, ITPRID2, IVD, JADE1, JAG2, JAKMIP3, JAM3, JCAD, JMJD1C, JMJD7-PLA2G4B, JPH2, JPH3, JPH4, KATNAL2, KATNBL1, KBTBD11, KCNA5, KCNAB2, KCNC4, KCND2, KCNE3, KCNE5, KCNG1, KCNG3, KCNH5, KCNH8, KCNIP2, KCNJ11, KCNK12, KCNK5, KCNK6, KCNMA1, KCNN1, KCNN3, KCNQ2, KCNQ4, KCNT2, KCTD6, KDELR3, KDF1, KDM4B, KDM4C, KDM5B, KEL, KHDRBS3, KIAA1549L, KIF17, KIF24, KIF26A, KIF26B, KIF5A, KIFAP3, KIFC3, KIRREL1, KIRREL2, KIZ, KLF12, KLF13, KLF5, KLF7, KLHDC8B, KLHL24, KLHL3, KLHL36, KLK10, KLKB1, KLRG2, KMT5C, KNDC1, KRT18, KRT7, KRT8, KSR2, L1CAM, L3MBTL1, LACC1, LAD1, LAMA2, LAMB1, LAMC2, LAMC3, LANCL2, LAPTM4B, LCK, LDHD, LDLR, LEF1, LEFTY1, LEFTY2, LGALS1, LGALS3BP, LGI1, LGI4, LGR5, LHFPL4, LHFPL6, LHPP, LHX1, LHX5, LIF, LIMCH1, LIMS1, LINGO1, LIPG, LIX1, LIX1L, LMAN2L, LMF1, LMNA, LMO3, LMTK1, LMTK3, LNX1, LPAR1, LPAR3, LPCAT4, LPL, LRCH1, LRFN4, LRFN5, LRGUK, LRIG3, LRP11, LRP2, LRP4, LRP5, LRRC17, LRRC2, LRRC4, LRRC4B, LRRC55, LRRC75A, LRRN2, LRRN3, LSS, LTBP2, LTBR, LY75, LYNX1, LYPD1, LZTS1, LZTS3, MACC1, MACO1, MACROD1, MACROD2, MACROH2A1, MACROH2A2, MADCAM1, MAFB, MAFK, MAGI2, MAL2, MALT1, MAMDC2, MAML3, MANBA, MANEA, MANF, MAP10, MAP1A, MAP1B, MAP2, MAP3K5, MAP7, MAPK10, MAPK13, MAPK8IP1, MAPK8IP2, MARCHF2, MARCHF4, MARVELD3, MAST1, MAT1A, MAT2A, MATK, MATN3, MBNL2, MBNL3, MBOAT1, MBP, MCAM, MCC, MCF2L, MCHR1, MCOLN1, MDGA2, ME1, MECOM, MED14, MEGF10, MEGF6, MEGF9, MEIOC, MEIS1, MEIS2, MEIS3, MELTF, MERTK, METRNL, METTL1, MFAP3L, MFAP4, MFGE8, MFSD1, MFSD6L, MGST2, MICALL2, MINAR1, MIXL1, MLF1, MLLT6, MLPH, MLXIPL, MMP11, MMP16, MMP2, MMP24, MMP25, MMRN1, MN1, MOB3B, MOB3C, MOCOS, MOK, MON1A, MORN4, MOXD1, MPV17L, MRAP2, MRC2, MRGBP, MRTO4, MSMO1, MSRA, MSRB3, MSS51, MST1R, MSX1, MSX2, MT1E, MT1F, MT1G, MT1H, MT1X, MT2A, MTA3, MTCL3, MTM1, MTMR7, MTSS1, MUC1, MUC16, MUC19, MUC4, MVB12B, MVK, MVP, MX1, MXI1, MXRA8, MYB, MYBPC2, MYCBPAP, MYEF2, MYL7, MYL9, MYLIP, MYO15B, MYO18A, MYO1E, MYO1F, MYO5A, MYO5C, MYOF, MYORG, NAAA, NAALAD2, NACC2, NALF1, NALF2, NANP, NAPRT, NATD1, NBPF15, NBPF20, NBPF9, NCALD, NCAM1, NCKAP5, NCOA5, NCOA6, NDUFAF1, NECAB2, NEDD9, NEFL, NEFM, NEIL1, NES, NETO1, NETO2, NEURL1B, NEXN, NFATC1, NFKB2, NGFR, NHERF2, NIBAN1, NKAIN4, NKD1, NKD2, NKX1-2, NLGN4X, NLRP1, NLRP12, NLRX1, NME6, NMNAT2, NMRK1, NMRK2, NNAT, NODAL, NOG, NOS1, NOTCH1, NOTUM, NOVA2, NPAS1, NPDC1, NPEPL1, NPIPA2, NPIPA3, NPTX1, NPTXR, NQO1, NR2F1, NR2F2, NR3C1, NR3C2, NR5A1, NRARP, NRCAM, NRG1, NRGN, NRIP1, NRP1, NRROS, NRSN2, NRXN1, NRXN2, NSDHL, NSG1, NSMCE1, NSUN7, NT5M, NTN1, NTN4, NTS, NUAK1, NUCB2, NUDT15, NUP210, NXF1, NYAP1, OBSL1, OC90, ODAD1, ODAD2, ODAD3, ODC1, ODF2, OGFR, OIP5, OLFM1, OLFM2, OLFML2A, OLFML3, OLIG3, ONECUT1, OPCML, OPHN1, OPLAH, OPRK1, ORMDL3, OSBP2, OSBPL10, OSBPL1A, OSMR, OTOF, OTOG, OVCH2, OVOL1, OVOL2, P2RX5, P3H2, P4HA2, PABPC4L, PACS2, PADI2, PAF1, PAG1, PAIP2B, PAK3, PAK6, PALM, PALM3, PANX2, PAPLN, PAPPA, PAQR5, PAQR8, PARD6A, PARP12, PARP14, PARP9, PARVA, PATJ, PAWR, PAX2, PAX3, PAX8, PBRM1, PCBP3, PCBP4, PCDH10, PCDH17, PCDH19, PCDH7, PCDH8, PCDH9, PCDHA13, PCDHAC1, PCDHB15, PCDHGA10, PCDHGA11, PCDHGA3, PCDHGA4, PCDHGA5, PCDHGA6, PCDHGA7, PCDHGB3, PCDHGB4, PCDHGC3, PCDHGC4, PCGF5, PCK2, PCLO, PCOLCE, PCSK1, PCSK4, PCSK9, PCYOX1L, PCYT2, PDE12, PDE1B, PDE3A, PDE3B, PDE4C, PDE4D, PDE5A, PDE6B, PDGFC, PDGFRA, PDGFRB, PDK1, PDK3, PDLIM3, PDZD4, PEA15, PEG10, PELI2, PERP, PEX5L, PFKFB4, PFKP, PGBD5, PGF, PGGHG, PHACTR1, PHACTR2, PHC1, PHC2, PHF11, PHF21B, PHLDA1, PHLDA2, PHLDB2, PHYH, PHYHIP, PIANP, PIAS2, PIEZO1, PIK3AP1, PIK3CD, PIK3R1, PIP5KL1, PIPOX, PITPNM2, PITPNM3, PITX2, PKD1L2, PKDCC, PKIB, PKNOX2, PLA2G15, PLA2G4B, PLA2G6, PLAGL1, PLAT, PLCB1, PLCD1, PLCE1, PLCL2, PLEKHA2, PLEKHA4, PLEKHA7, PLEKHF1, PLEKHG2, PLEKHG4B, PLEKHG5, PLEKHH1, PLEKHH2, PLPP2, PLPPR3, PLXNA2, PLXNA4, PLXND1, PM20D2, PMAIP1, PMEPA1, PMP22, PNCK, PNMA8B, PNO1, PNPLA5, POLI, POLR1G, POLR3B, POLR3H, PON2, POTEE, POTEF, POU2F2, POU3F1, POU3F2, PPDPF, PPFIA3, PPFIA4, PPIP5K1, PPM1B, PPM1E, PPM1N, PPP1R14A, PPP1R15A, PPP1R17, PPP1R1B, PPP1R26, PPP1R3B, PPP2R2B, PPP2R3B, PPP4R4, PPT2, PRDM1, PRDM14, PRDM5, PRELID2, PREX1, PRKAA2, PRKAR1B, PRKAR2B, PRKCG, PRKCH, PRKCQ, PRKCZ, PRLR, PRNP, PROCA1, PROCR, PROM2, PROS1, PRPF19, PRPF40B, PRR22, PRRG3, PRSS12, PRSS23, PRSS27, PRTFDC1, PRTG, PRX, PRXL2A, PSD, PSD4, PSMB8, PTBP1, PTCHD4, PTGR2, PTH1R, PTP4A3, PTPN3, PTPN4, PTPN5, PTPRM, PTPRN, PTPRT, PURA, PWWP2B, PXYLP1, PYCARD, PYGL, PYGM, PYGO1, QNG1, QPCT, QRICH2, R3HCC1, RAB11FIP4, RAB12, RAB15, RAB19, RAB25, RAB36, RAB37, RAB39A, RAB3A, RAB3C, RAB42, RAB6B, RABGAP1L, RAC3, RAD51B, RAD51C, RAI1, RALB, RALGPS1, RANBP17, RAPGEF5, RARA, RARRES2, RASA3, RASAL1, RASD2, RASEF, RASGEF1B, RASGRP2, RBFOX3, RBM14, RBM20, RBM38, RBMS3, RBP1, RCAN1, RDH10, REEP6, RELL2, RELT, RET, RFLNA, RFLNB, RFTN1, RFX4, RGL1, RGL3, RGMB, RGS10, RGS17, RGS5, RHBDF1, RHBDF2, RHOB, RHOBTB2, RHOBTB3, RHOC, RHOD, RHPN1, RIGI, RIMKLA, RIMS2, RIMS3, RIMS4, RIN2, RIOK1, RIOX2, RIPK1, RIPK4, RIPOR1, RIPOR2, RIPOR3, RMI2, RNASET2, RNF125, RNF150, RNF152, RNF19A, RNF207, RNF208, RNF213, RNF24, RNF43, RNFT1, ROBO2, ROR2, RORA, RORB, RPAP1, RPP40, RPRM, RPS6KL1, RRAGD, RRM2, RRM2B, RRP36, RSPO3, RTF1, RTL5, RTN4R, RTN4RL2, RTP1, RUNX1, RXRA, S1PR1, S1PR3, SAMD3, SAMHD1, SARDH, SATB2, SCAMP5, SCARB1, SCD5, SCG2, SCG3, SCG5, SCML1, SCN4B, SCN8A, SCN9A, SCNN1D, SCNN1G, SCUBE1, SCUBE3, SDF2L1, SDHAF4, SDK1, SEC14L5, SEL1L3, SELENOV, SEMA3A, SEMA3C, SEMA3E, SEMA3G, SEMA4D, SEMA5B, SEMA6A, SEMA6B, SEMA6D, SEMA7A, SEMG1, SEPTIN3, SEPTIN5, SERPINA5, SERPINB9, SERPINE1, SERPINE2, SERPINF1, SERTAD4, SESN3, SETD1B, SETD4, SETD7, SEZ6, SEZ6L, SEZ6L2, SFN, SFPQ, SFRP1, SGSM1, SH2B2, SH2D2A, SH3BGR, SH3BP2, SH3GL2, SH3GL3, SH3RF2, SHANK2, SHB, SHC2, SHD, SHFL, SHISA6, SHISAL2B, SIGIRR, SIPA1L2, SIX1, SKAP2, SKIDA1, SLC10A7, SLC12A7, SLC16A12, SLC16A13, SLC16A14, SLC16A3, SLC16A5, SLC17A7, SLC17A9, SLC18A2, SLC1A1, SLC1A2, SLC1A4, SLC22A3, SLC22A5, SLC24A2, SLC24A3, SLC25A18, SLC25A27, SLC25A42, SLC27A2, SLC27A4, SLC27A6, SLC2A12, SLC2A5, SLC30A3, SLC33A2, SLC35E4, SLC35F1, SLC35G1, SLC37A1, SLC38A4, SLC38A5, SLC39A4, SLC39A8, SLC47A1, SLC4A11, SLC52A3, SLC5A12, SLC5A5, SLC67A1, SLC6A15, SLC7A11, SLC7A14, SLC7A5, SLC8A1, SLC8A2, SLC9A5, SLC9A9, SLCO2A1, SLCO4A1, SLFN13, SLIT2, SLIT3, SLITRK4, SMAD6, SMAD7, SMAP2, SMARCD3, SMIM14, SMIM19, SMOC1, SMOC2, SMPD1, SMPDL3B, SMYD2, SNAI2, SNAI3, SNCB, SNED1, SNPH, SNTB1, SNTG2, SNX22, SOAT1, SOCS2, SOD3, SORBS2, SORBS3, SORCS1, SORL1, SOX1, SOX17, SOX21, SOX3, SOX5, SOX8, SOX9, SP140L, SP5, SP6, SP8, SPA17, SPATA20, SPEG, SPG11, SPINT1, SPIRE2, SPOCK1, SPOCK2, SPON1, SPP1, SPRY2, SPRY3, SPSB4, SPTB, SPTBN5, SPTSSB, SQLE, SRP14, SRR, SRRM3, SRSF2, SSC4D, SSC5D, ST14, ST6GALNAC6, ST8SIA1, ST8SIA2, ST8SIA4, STAC2, STARD9, STAT5A, STC1, STC2, STEAP1B, STEAP2, STIL, STK32C, STK40, STMN3, STOM, STOX1, STOX2, STRA6, STS, STX16, STX1B, STXBP5L, SULT4A1, SUSD5, SVEP1, SVIL, SVIP, SYCP2L, SYK, SYN2, SYN3, SYNDIG1, SYNDIG1L, SYNE1, SYNGR1, SYNJ1, SYNM, SYP, SYT12, SYT13, SYT17, SYT3, SYT6, SYT7, SYTL1, TAGLN, TAGLN2, TAGLN3, TAP1, TAP2, TAPBP, TBC1D23, TBC1D8, TBC1D8B, TBC1D9, TBL1Y, TBX15, TBX3, TBXT, TC2N, TCEAL3, TCERG1L, TCF7, TCF7L2, TCFL5, TCHP, TCL1B, TCP11L2, TDRD1, TDRP, TEC, TEDC1, TENM1, TENM2, TENM4, TERF1, TERT, TESMIN, TEX261, TFAP2A, TFCP2L1, TFPI, TFR2, TGFB1, TGFB2, TGFBI, TGFBR3, TGM2, THAP9, THBS1, THBS3, THBS4, THSD7A, TIAM1, TIMP3, TIMP4, TINAGL1, TIPARP, TJP3, TK2, TLCD3B, TLCD4, TLCD5, TLE2, TLE5, TMC6, TMCC3, TMCO1, TMCO4, TMEM102, TMEM108, TMEM109, TMEM121B, TMEM123, TMEM125, TMEM132C, TMEM132D, TMEM143, TMEM145, TMEM150C, TMEM151B, TMEM154, TMEM178A, TMEM178B, TMEM198, TMEM200A, TMEM222, TMEM250, TMEM38A, TMEM41B, TMEM43, TMEM59L, TMEM63C, TMEM88, TMEM97, TMPRSS2, TMT1B, TMX4, TNC, TNFAIP2, TNFRSF11B, TNFRSF19, TNFRSF25, TNFSF11, TNK1, TNNC1, TNNI3, TNNT1, TNRC18, TNS1, TNS2, TNS4, TNXB, TOE1, TOX, TOX3, TP53I11, TP53INP2, TP73, TRAF1, TRAF3IP2, TRAM2, TRANK1, TRAPPC6A, TRDN, TRHDE, TRIM14, TRIM22, TRIM25, TRIM32, TRIM46, TRIM54, TRIM56, TRIM69, TRIM9, TRIML2, TRIQK, TRMT9B, TRNP1, TRPC6, TRPM4, TRPV3, TSGA10IP, TSHZ1, TSHZ2, TSLIG3C, TSNARE1, TSPAN11, TSPAN12, TSPAN18, TSPAN3, TSPAN31, TSPEAR, TSPOAP1, TSPYL5, TSSC4, TSSK6, TSTD1, TTBK2, TTC28, TTC29, TTC3, TTC39A, TTLL6, TTYH2, TUBB2A, TUBB4A, TUNAR, TXNIP, UAP1L1, UBE2D4, UBE2J1, UBL3, UBR1, UBXN8, UGP2, UHRF1, UNC13D, UNC5A, UNC5B, UNC5C, UNC5D, UPP1, UPRT, UROD, USHBP1, USO1, USP3, USP44, USP9X, UTF1, UTP25, UVSSA, VAMP8, VANGL1, VAT1L, VENTX, VEPH1, VGLL3, VIM, VIPR2, VLDLR, VMA12, VSIG10L, VWDE, VWF, WDPCP, WDR54, WDR72, WDR76, WDR86, WFIKKN1, WLS, WNK2, WNT3, WNT3A, WNT5A, WNT5B, WNT8A, XDH, XKR5, XKR6, XKR7, XPA, YAF2, YPEL1, ZAP70, ZBTB10, ZBTB38, ZBTB40, ZBTB42, ZBTB46, ZC3H6, ZDHHC22, ZDHHC23, ZEB1, ZEB2, ZFHX3, ZFHX4, ZFP3, ZFP41, ZFP42, ZFPM1, ZFR2, ZFYVE28, ZIC1, ZIC5, ZMAT1, ZMAT4, ZMPSTE24, ZNF132, ZNF160, ZNF208, ZNF229, ZNF248, ZNF280D, ZNF395, ZNF398, ZNF425, ZNF428, ZNF436, ZNF469, ZNF488, ZNF503, ZNF506, ZNF518B, ZNF528, ZNF578, ZNF581, ZNF600, ZNF649, ZNF664, ZNF677, ZNF680, ZNF70, ZNF703, ZNF717, ZNF721, ZNF732, ZNF736, ZNF770, ZNF775, ZNF804A, ZNF829, ZNF860, ZNF875, ZNF878, ZNF891, ZSCAN5A
